Paper: PMC8748496
Source: Rummagene, which extracts columns of genes from supplementary tables. Genes are given as human symbols even where the study used another organism, and not in the table's order.

Column: 41467_2021_27751_MOESM6_ESM.xlsx-Supplementary_Data_3-Unnamed_1
Caption: of q < 0.0558 to compute the gene expression signatures for hyperlipidemia (Supplementary Data **3**)  Supplementary Data 3
Genes (91): ALDH2 AMIGO1 ARID1A BACE1 BSND C10orf88 C2 CCS CEACAM19 CELSR2 CKM COL10A1 CTC1 DARS1 DBN1 DOCK7 DPP3 ECSIT EIF3G ELAPOR1 EVI5 FADS2 GALK1 GATAD2A GDI2 GEMIN7 GRINA GSTM4 HECTD4 HLA-DQA1 HLA-DRA HP HPR HSD3B7 HSPA1L ICAM1 ILRUN IQGAP2 KCNC4 KPNA1 LDLR MAP3K11 MAU2 MCM6 METRNL MICA MPI MYPOP NECTIN2 NTN5 NUDCD3 OASL OPA3 OTX1 PCSK9 PGA4 PIGV PLEC PMF1 POC5 POU5F1 PROCA1 PSRC1 PUM2 QPCTL REX1BD RHD ROM1 RPS6 S1PR5 SCRN2 SHFL SMG5 SPC24 SPCS1 TAF6L TBKBP1 TCF19 TMEM116 TMEM161A TMEM258 TOM1 TTC9C UBXN1 UEVLD VASP ZNF439 ZNF440 ZNF486 ZNF668 ZNF844

Column: 41467_2021_27751_MOESM7_ESM.xlsx-Supplementary_Data_4-Unnamed_1
Caption: values for genes that overlapped with those in the file, “suppl_table_S1-significant_gene_trait_associations.xlsx” (Column “trait” = “**4**)  Supplementary Data 4
Genes (93): ABHD17C ACADVL ADAM11 ADAMTS8 ADRB1 AGAP5 AGBL2 AGT AP3D1 ARHGAP24 ARHGAP42 ATP2B1 BAG6 BCAR1 C5orf47 CACNB2 CBX1 CCDC71L CDC16 CEP68 CERS5 CFDP1 CHP1 CIB4 CLCN6 CLDN7 COX14 CPLX3 CSK CYP1A1 CYP2C18 CYP2C19 CYP2C9 DLG4 EFEMP1 ENPEP FBN2 FERMT2 FES FGF5 FHL5 FN1 FURIN GPER1 GUCY1A1 HELLS HFE HIC1 HOXA10 IGFBP3 INA INO80 ITGB5 KCNK3 LCORL LMAN1L LRP4 LSP1 MADD MAPK4 MYH7 MYOZ1 NDUFS3 NFE2L1 NGF NICN1 NMT1 NPR3 NT5C2 PLCE1 PRR33 PRRC2A RERE SETBP1 SHBG SIPA1 SLC2A4 SLC35E2B SLC4A7 SLC5A11 SYNPO2L TBX2 TCEA2 TMEM170A TNFSF13 TNNT3 TNS2 ULK3 VARS1 WWP2 YBX2 ZFYVE1 ZNF827

Column: 41467_2021_27751_MOESM4_ESM.xlsx-Supplementary_Data_1-Unnamed_1
Caption: These disease-associated gene expression changes were imputed using each disease’s GWAS summary statistics24,25 and S-PrediXcan**1**  Supplementary Data 1
Genes (85): ACE ADO ADRA1A ADRB1 ADRB2 AGT ALDOA AOC3 ASIC1 ATXN2 C4B CA4 CACNA1G CACNB2 CAMK1D CAMK2B CBX1 CFB CFH COMT CSK CSMD1 DSP EDN1 EDNRA EHMT2 ESR1 F2 FCN3 FN1 GALNT2 GFAP GSN ITIH4 ITPR1 JUP KCNJ11 KCNK3 LDLR MAPK3 MAPK8 MAPT MTHFR MYO9B NDUFC2 NEDD4L NELFCD NFE2L2 NOS3 NPPA NPPB NR1H3 NR3C1 NUCB2 PARP1 PCSK9 PLCD3 PLCE1 PLEKHH2 POLI PPARD PRDX1 PTGER2 PTGER4 SCNN1D SELENOP SERPINA1 SERPINE1 SH2B3 SHBG SLC12A2 SLC14A2 SLC22A1 SLC2A4 SLC6A3 SLC9A1 STN1 TBX2 TET2 TGFB1 TH TP53 TYMS VASP VEGFA

Column: 41467_2021_27751_MOESM5_ESM.xlsx-Supplementary_Data_2-Unnamed_1
Caption: expression signature for each disease, we searched a public database with disease-associated gene expression changes**2**  Supplementary Data 2
Genes (100): ALDH2 ARCN1 ARID1A ARSA ASPSCR1 BACE1 C10orf88 C2 CCS CELSR2 CKM COL10A1 COPB1 COQ9 CSNK1D CTC1 DARS1 DBN1 DDB1 DDX11 DEF6 DPP3 ECSIT EIF3G EVI5 FADS2 GALK1 GATAD2A GDI2 GEMIN7 GFRA2 GRINA GSTM4 HECTD4 HLA-C HLA-DQA1 HLA-DQB1 HLA-DRA HP HPR HSPA1L ICAM1 ILRUN IQGAP2 JUND KCNC4 KPNA1 LDLR LDLRAP1 LSM7 LYRM9 M6PR MAP3K11 MAPRE3 MAU2 MCM6 MPI NECTIN2 NUDCD3 OASL OPA3 PAQR6 PDZK1IP1 PEX6 PIGV PLEC PMF1 PPP5C PSRC1 PUM2 PYGB QPCTL RAB3IL1 REX1BD RHD ROM1 RPS6 S1PR5 SCAMP2 SHFL SLC25A28 SMG5 SMPD2 SPCS1 TAF6L TBKBP1 TMED1 TMEM161A TMEM258 TMEM50A TOM1 TPM3 TRIM22 UBXN1 UEVLD UQCC1 VASP WARS1 WDR25 ZNF668
